Paper: PMC8576023
Source: Rummagene, which extracts columns of genes from supplementary tables. Genes are given as human symbols even where the study used another organism, and not in the table's order.

Column: 41598_2021_1410_MOESM1_ESM.xlsx-List_of_primary_genes-Primary_gene_list_which_were_used_in_network_construction
Caption: in network reconstruction. The list of mentioned primary genes is reported in Supplementary file **S1**  Supplementary Information 1
Genes (1404): AANAT, AASDHPPT, ABCA3, ABCB4, ABCB9, ABCD2, ABCE1, ABCG1, ABLIM1, ACAA1, ACADM, ACP1, ACSL1, ACSM3, ACTG1, ACTL7B, ACTN1, ACTN2, ADAM28, ADAMTS1, ADARB1, ADAT1, ADGRL2, ADH5, ADH6, ADM, ADPRM, ADRB2, AFF4, AGL, AGTR2, AIMP1, AIP, AK5, AKAP1, AKAP11, AKAP7, AKAP9, AKR1C3, AKTIP, ALDH18A1, ALDH1A1, ALDH3A2, ALDH5A1, ALDH6A1, ALKBH1, ALOX12, ALOX12B, ALOX5, ALPL, ALX3, AMACR, AMFR, AMIGO3, AMN, ANAPC5, ANG, ANGPT2, ANGPTL2, ANK3, ANKH, ANKRA2, ANKRD2, ANPEP, ANXA3, ANXA7, AP1M2, AP4E1, APBA2, APBB1, API5, APOD, APOL3, APOL6, APPBP2, APPL1, AQP9, ARFGEF1, ARFGEF2, ARFIP1, ARG1, ARHGAP5, ARHGEF2, ARHGEF3, ARID4A, ARID4B, ARL1, ARL2BP, ARL4C, ARRB1, ARSA, ASB1, ATF2, ATF4, ATG12, ATG5, ATM, ATP2A2, ATP2B1, ATP2B4, ATP5F1C, AZU1, B3GALNT1, B3GALT4, B3GNT2, B4GALT5, B4GALT6, B9D1, BACH2, BAG2, BAG3, BAG5, BAMBI, BASP1, BCAP29, BCKDHB, BCKDK, BCL11A, BCL11B, BCL2, BCL2A1, BCL2L2, BCL3, BCL6, BET1, BIK, BIRC3, BIRC5, BLMH, BLNK, BLVRA, BLVRB, BMAL1, BMI1, BMP3, BMX, BPI, BPY2, BRD7, BRD8, BRWD1, BTN2A2, BTN3A2, BTN3A3, BUB1B, BUB3, BYSL, C11orf58, C1D, C1QTNF3, C1S, C1orf21, C3AR1, C5AR1, CA11, CA4, CACNA2D3, CALM1, CALM3, CAMK4, CAMKK2, CAMP, CANX, CAPN1, CAPN7, CAPRIN1, CASP2, CASP8, CASP8AP2, CAST, CBLB, CCDC6, CCL8, CCNB2, CCND2, CCNT2, CCR6, CCR7, CCT2, CCT6A, CCZ1B, CD151, CD160, CD164, CD177, CD24, CD247, CD248, CD27, CD28, CD2AP, CD3E, CD3G, CD4, CD40LG, CD5, CD63, CD69, CD7, CD72, CD79A, CD81, CD8A, CD8B, CD9, CD96, CDA, CDC14A, CDC16, CDC20, CDC23, CDC25A, CDC27, CDC40, CDHR5, CDK1, CDK10, CDK16, CDK5R2, CDK8, CDKN1B, CDKN1C, CDKN2C, CDKN3, CDX1, CEACAM1, CEACAM3, CEACAM6, CEACAM8, CEBPD, CEBPE, CELSR1, CEMIP2, CENPE, CENPF, CETN3, CFAP20, CFL1, CHAD, CHD1, CHD1L, CHI3L1, CHIT1, CHKB, CHMP2A, CHORDC1, CKAP4, CLC, CLDN17, CLDN5, CLDND1, CLEC1B, CLEC2D, CLEC4E, CLEC5A, CLK1, CLK2, CLSPN, CLSTN2, CLU, CMAS, CMKLR2, CNIH1, CNN3, CNOT8, COIL, COL10A1, COL1A1, COLQ, COX6A1, CPNE3, CPNE7, CPOX, CR2, CRAT, CRBN, CREBL2, CREBZF, CRIP2, CRISP2, CRISP3, CRLF3, CROT, CRTAM, CRY1, CRYZ, CRYZL1, CSDE1, CSF1, CSF2, CSF2RB, CSN1S1, CSNK1A1, CSTA, CSTF3, CTDNEP1, CTNNAL1, CTSA, CTSG, CTSO, CTSZ, CTTN, CUL4A, CUL4B, CUL5, CXCL1, CXCL2, CXCR1, CXCR2, CXCR5, CYP20A1, CYP27A1, CYP2C18, CYP2C9, CYP4F12, CYP4F3, CYP7A1, DACH1, DARS1, DAZAP2, DBF4, DBP, DBR1, DCK, DCTD, DCTN2, DCTN4, DDX1, DDX3Y, DEFA1B, DEFA4, DEPP1, DFFB, DGKA, DGKG, DHRS3, DHRS9, DHX15, DHX8, DIABLO, DIDO1, DLD, DLG5, DMTF1, DMTN, DMXL1, DNAAF11, DNAH9, DNAJA3, DNASE1L2, DNMT1, DRC8, DRD2, DRG2, DSC2, DSG3, DYNLT3, DYRK1A, DYRK2, DYSF, ECI2, EDAR, EDDM3A, EEA1, EEIG1, EFNA1, EFS, EGR1, EHMT2, EID1, EIF1AX, EIF1AY, EIF2AK3, EIF2S3, EIF3A, EIF3J, EIF3M, EIF4B, EIF5A2, ELANE, ELP1, EML4, ENOPH1, ENPP2, ENPP4, EP300, EPAS1, EPB41, EPB42, EPCIP, ERAP2, ERCC3, ETFB, ETS1, ETV5, EXOC5, EXOSC5, EZH1, F2R, F5, FAM50B, FANCF, FARS2, FASLG, FASTKD4, FAXDC2, FBLN5, FBXO3, FBXW10B, FCGR3B, FCMR, FCRL2, FDX1, FEM1B, FEV, FGF14, FGFBP1, FHL2, FKBP1B, FKBP2, FKBP5, FKTN, FLI1, FLNB, FMR1, FOLR3, FOXK2, FOXO1, FOXO3, FPGT, FPR1, FRAT1, FSTL3, FTCD, FUBP1, FURIN, FXR1, FXYD6, FXYD7, FYCO1, G0S2, G3BP2, GAB2, GABPA, GABRB3, GABRE, GADD45A, GADD45B, GALE, GALNS, GALNT4, GALNT8, GAPDH, GAS7, GATA3, GCA, GCK, GCLC, GCNT3, GDI2, GEMIN2, GGH, GGTLC2, GINS2, GLA, GLE1, GLT8D1, GLUD2, GLUL, GM2A, GMCL1, GMFG, GMPR, GNA13, GNA15, GNAS, GNB1, GNG10, GNG5, GNLY, GNS, GOLGA4, GOLGA5, GP1BA, GPA33, GPER1, GPR137B, GPR171, GPR183, GPR42, GPR68, GPS1, GRB10, GRIA4, GRIN2D, GRK4, GRK6, GRSF1, GSK3B, GSN, GSTO1, GTF2E1, GTF3C3, GYG1, GYPE, GZMK, GZMM, H1-0, H1-2, H1-3, H1-5, H2AC14, H2AC19, H2AC6, H2AC8, H2BC12, H2BC12L, H2BC21, H2BC3, H2BC5, H2BC9, H3C1, H3C7, H3C8, H4C1, H4C15, HAAO, HBA2, HBB, HBD, HBE1, HBG2, HBQ1, HCAR3, HDAC1, HDAC2, HDLBP, HEBP2, HERC1, HERC3, HIPK3, HIVEP1, HIVEP2, HLA-DMA, HLA-DOB, HLA-F, HLTF, HLX, HMG20A, HMGB3, HMGCS1, HMGN4, HNRNPA1, HNRNPD, HNRNPF, HOMER2, HOXB1, HOXC6, HP, HP1BP3, HPS5, HS2ST1, HS3ST1, HSF2, HSP90AB1, HSPE1, HSPH1, HTN3, HTR1F, HUS1, HUWE1, ID1, ID3, IDH3A, IER3, IFNA21, IFNAR2, IGFBP2, IKZF1, IKZF3, IL10RA, IL13RA1, IL16, IL1R1, IL1R2, IL1RN, IL20RA, IL21R, IL2RB, IL6ST, IL7R, ILF3, IMPA1, IMPA2, IMPDH1, INHBA, INPP4A, INPP5A, INSL4, INSM1, INSR, IPO7, IPO8, IRAK1, IRF8, IRS2, ISL1, ISLR, ITGA2B, ITGA4, ITGA6, ITGAM, ITGB4, ITK, ITM2A, ITPK1, ITPKB, ITPR1, IVD, JUP, KARS1, KAT2A, KAT6B, KAT7, KCNA2, KCNA3, KCNH1, KCNJ1, KCNJ10, KCNJ15, KDM5A, KDM5D, KDM6A, KDSR, KEAP1, KHDRBS1, KIF11, KIF20A, KIF2A, KIF5C, KIFAP3, KIN, KIR2DS5, KIR3DS1, KL, KLF12, KLF5, KLF9, KLHDC2, KLHL20, KLHL27, KLRB1, KLRC2, KLRC3, KLRC4, KLRD1, KLRF1, KLRG1, KLRK1, KNG1, KPNA5, KPNB1, KRIT1, KRR1, KRT32, LAMB3, LANCL1, LCK, LCN1, LCN2, LDHB, LEF1, LEMD3, LGALS2, LGALS8, LILRA2, LILRA3, LILRB2, LIMA1, LIMD1, LIN7C, LIPT1, LMAN1, LMAN1L, LOXL2, LPAR6, LPCAT3, LPXN, LRP8, LRPAP1, LRRC3, LSM8, LTA4H, LTB, LTB4R, LTBP1, LTBP3, LTF, LUM, LYL1, LYN, LZTFL1, MACF1, MAFF, MAFG, MAGEA2B, MAGOHB, MAL, MALT1, MAN1C1, MAP1B, MAP3K11, MAP3K13, MAP3K4, MAP3K7, MAP4, MAP4K3, MAP4K5, MAPK14, MAPRE2, MARCKSL1, MARCO, MAT2B, MBNL2, MBOAT7, MC1R, MC3R, MCCC2, MDH1, MDM4, MEA1, MECP2, MED14, MED16, MED17, MED23, MED6, MEF2D, METTL3, MGAM, MIA, MICU2, MLH1, MLLT10, MMP11, MMP25, MMP8, MMP9, MNDA, MOAP1, MOCS2, MORF4L1, MPO, MR1, MRPS30, MRPS31, MRPS35, MRS2, MRTO4, MS4A1, MS4A3, MSH2, MSH3, MSH6, MSRA, MSRB1, MSRB2, MSX1, MTR, MTRF1, MTX1, MUTYH, MYC, MYH11, MYH8, MYL11, MYL6, MYL6B, MYL9, MYLK, MYOM2, NAE1, NAMPT, NAP1L1, NAP1L2, NAP1L3, NBR1, NCAPG, NCBP1, NCBP2, NCF4, NCK1, NCR3, NDFIP1, NDRG3, NDUFA5, NECTIN1, NEFH, NEK2, NELL2, NFE2, NFIL3, NFKBIA, NFRKB, NFX1, NFYA, NFYB, NGRN, NIBAN1, NIF3L1, NINJ2, NIPSNAP2, NLE1, NMD3, NMT2, NMUR1, NNT, NOAZFP, NOTCH3, NPAT, NPIPA5, NPPC, NR1H3, NR1I2, NR2C1, NR3C2, NRDC, NRP1, NSG1, NT5E, NTN1, NUDT21, NUP153, NUP214, NUP54, NUP62, NUP88, NUSAP1, NVL, NXF2, OAS2, OAZ1, OGT, OLR1, OPTN, OR51E2, ORC3, ORC5, ORM2, OSBP, OSGEPL1, OVOL1, OXA1L, OXCT1, P2RX5, P2RY10, PADI4, PAFAH1B1, PAFAH2, PARG, PARP2, PATJ, PAWR, PBOV1, PBX3, PBXIP1, PCDH9, PCDHA5, PCF11, PCNP, PCOLCE2, PCSK1, PCSK7, PDCD4, PDE3B, PDE4B, PDE6H, PDGFC, PDGFD, PDIA3, PDLIM5, PDP1, PDXK, PEA15, PEBP1, PER2, PER3, PERP, PEX1, PEX11B, PEX12, PEX2, PEX3, PFKFB3, PGGT1B, PGLYRP1, PHC1, PHOX2A, PHOX2B, PIAS1, PIGL, PIGN, PIGP, PIK3CB, PIK3R5, PILRB, PKN2, PLA2G7, PLCG1, PLEKHA1, PLEKHB1, PLOD1, PLPP1, PLXDC1, PMS1, PNN, PNO1, POLB, POLE3, POLI, POLM, POLR2B, POPDC2, POU6F1, PPBP, PPID, PPIF, PPIH, PPP1R15A, PPP1R2, PPP1R8, PPP2R5C, PPP2R5E, PRKAB1, PRKACB, PRKCA, PRKCH, PRKCQ, PRKD3, PRKRA, PRKX, PRM1, PRP4K, PRPF18, PRPF19, PRPF3, PRPF4, PRPS1, PRR3, PRSS23, PRTN3, PSG7, PSIP1, PSMD10, PSMD4, PSMD5, PSTPIP2, PTBP1, PTBP3, PTCH1, PTER, PTGES, PTPN11, PTPN21, PTPN6, PTPRT, PTTG1, PTX3, PUM2, PURA, PWP1, PYGL, PYROXD1, QPCT, QSOX1, RAB13, RAB14, RAB29, RAB31, RAB32, RAB40B, RAB5IF, RABGGTB, RABL2B, RAD17, RAD51, RAD51D, RAD54B, RALGPS1, RANBP17, RAP2A, RAPGEF6, RAPGEFL1, RAPSN, RARB, RARRES2, RARS1, RASA1, RASA2, RASA3, RASA4, RASGRP1, RBL2, RBM26, RBM3, RBMS3, RCAN3, RCN2, RECK, REPS2, REST, RETN, REV3L, REXO4, RFC1, RFX5, RGR, RGS19, RHOH, RIPK1, RIPOR2, RLBP1, RNASE1, RNASE2, RNASE3, RNASEL, RNF14, RNF17, RNF6, RNFT1, RNGTT, RNMT, RO60, ROBO3, RPA1, RPA2, RPL14, RPL5, RPP38, RPS4Y1, RRAGD, RRM2, RSL24D1, RTCA, RTN2, RUNDC3A, RUNX3, RWDD2B, RYK, RYR2, S100A11, S100A12, S100A8, S100A9, S100P, S1PR1, S1PR5, SACS, SAGE1, SART3, SATB1, SAXO6, SCD, SCGN, SCML1, SCN2B, SCP2, SCPEP1, SDCBP, SDHD, SEC23A, SEC23IP, SEC24B, SELENOF, SELENOP, SELP, SENP7, SERGEF, SERPINA1, SERPINB1, SERPINF1, SESN1, SETD4, SGK3, SGPP1, SH2B3, SH2D1A, SH2D3A, SH3BP2, SH3GLB2, SHC3, SIL1, SIRPA, SIRT1, SIRT5, SIT1, SKAP1, SKIC8, SLAMF1, SLAMF7, SLC11A1, SLC11A2, SLC12A7, SLC19A1, SLC1A3, SLC20A1, SLC22A1, SLC24A3, SLC25A12, SLC25A21, SLC25A32, SLC25A40, SLC26A6, SLC2A3, SLC30A9, SLC4A1, SLC4A5, SLC4A7, SLC6A4, SLC6A8, SLC7A6, SLCO3A1, SLCO4A1, SLPI, SMAD3, SMAD4, SMAD7, SMARCA2, SMARCA5, SMARCC1, SMARCD3, SMARCE1, SMC1A, SMN2, SMNDC1, SNAI1, SNAI2, SNCA, SNN, SNRNP200, SNRPB2, SNRPN, SNX4, SNX5, SOAT1, SP110, SP2, SP4, SPAG8, SPARC, SPEG, SPG7, SPIB, SPIN1, SPON2, SPOP, SPTB, SREBF1, SRGN, SRP72, SRSF1, SRSF10, SRSF11, SRSF3, SRSF5, SRSF7, SS18, SSB, SSBP1, SSR3, SSX5, ST13, ST3GAL5, ST6GAL1, ST6GALNAC2, ST8SIA4, ST8SIA5, STAG3, STAM2, STAP1, STAT1, STAT2, STAT4, STBD1, STK17A, STK26, STMN2, STXBP2, SUCLA2, SYN3, SYNCRIP, SYPL1, TACC3, TACSTD2, TAF11, TAF1A, TAF4, TAF7L, TAGLN3, TAL1, TALDO1, TARBP1, TARDBP, TBCC, TBCE, TBL1X, TBP, TBX2, TBX21, TCEA2, TCERG1, TCF12, TCIRG1, TCL1A, TCN1, TDG, TDRKH, TERF1, TEX13B, TFAP2C, TFCP2, TFF3, TGDS, TGFB1I1, TGFBR2, TGFBR3, TGIF1, TH, THAP12, THBS4, THEM6, THRAP3, THSD1, TIA1, TIAL1, TIAM1, TIMM10B, TIMP2, TK1, TKTL1, TLR2, TMED2, TMEM11, TMEM50B, TMOD3, TMPO, TMX1, TNC, TNF, TNFAIP6, TNFAIP8, TNFRSF10D, TNFRSF21, TNFRSF25, TNFSF8, TNK2, TNKS, TNP2, TOMM20, TOP2A, TOPORS, TP53, TP53I11, TP53I3, TPM1, TPM2, TPSAB1, TPST1, TRA2A, TRAF1, TRAF5, TRAPPC10, TRAPPC2, TREM1, TRIB1, TRIM32, TRIM34, TRIM38, TRIM44, TRIP13, TRMT11, TRRAP, TSBP1, TSEN34, TSPAN12, TSPAN31, TSPAN4, TSPAN7, TSPOAP1, TSPYL2, TST, TSTD2, TTK, TTN, TUBA1A, TUBB3, TUBB4B, TUBD1, TUBGCP3, TWF2, TXK, TXN, TYMS, U2AF2, UBA2, UBAP1, UBASH3A, UBE2C, UBE2D2, UBE2E1, UBE2G2, UBE2K, UBE2N, UBE3A, UBE4A, UBP1, UBR5, UCHL5, UGDH, UPF3B, UPK3BL1, URI1, UROD, USO1, USP11, USP16, USP8, USP9X, USPL1, UST, UTP20, UTP25, UTP3, UTP6, UTRN, VDAC1, VEGFC, VEZF1, VILL, VNN1, VNN2, VPREB3, VPS41, VPS9D1, VSIG4, WBP11, WDR11, WFDC1, WNT1, WNT8B, XAF1, XCL1, XCL2, XIAP, XK, XPA, XPO1, YBX3, YME1L1, YTHDC1, YTHDF2, ZBED5, ZBED8, ZBTB11, ZBTB14, ZBTB18, ZBTB6, ZFX, ZFY, ZKSCAN5, ZMAT3, ZMYND11, ZNF117, ZNF134, ZNF140, ZNF146, ZNF189, ZNF195, ZNF200, ZNF202, ZNF211, ZNF212, ZNF217, ZNF22, ZNF224, ZNF232, ZNF239, ZNF26, ZNF277, ZNF302, ZNF304, ZNF318, ZNF345, ZNF43, ZNF443, ZNF45, ZNF7, ZNF74, ZNF83, ZNF84, ZNF85, ZRSR2, ZW10, ZYX

Column: 41598_2021_1410_MOESM1_ESM.xlsx-Module_A_genes-Module_A_gene_list
Caption: in network reconstruction. The list of mentioned primary genes is reported in Supplementary file **S1**  Supplementary Information 1
Genes (25): BIRC5, BUB1B, CCNB2, CDC20, CDC25A, CDK1, CDKN3, CENPE, CENPF, GINS2, KIF11, KIF20A, NCAPG, NEK2, NUSAP1, PTTG1, RAD51, RRM2, TACC3, TK1, TOP2A, TRIP13, TTK, TYMS, UBE2C

Column: 41598_2021_1410_MOESM1_ESM.xlsx-Module_B_genes-Module_B_gene_list
Caption: in network reconstruction. The list of mentioned primary genes is reported in Supplementary file **S1**  Supplementary Information 1
Genes (28): BYSL, DHX15, FUBP1, GNL3, HNRNPA1, HNRNPF, HNRNPU, ILF3, KHDRBS1, KRR1, MATR3, MRTO4, NLE1, NMD3, NUDT21, PNO1, PRPF19, PTBP1, PWP1, SRSF1, SRSF3, SRSF7, SSB, SYNCRIP, U2AF2, UTP25, UTP3, UTP6

Column: 41598_2021_1410_MOESM2_ESM.xlsx-TF-TG-miRNA_A_sub-network-TF-miRNA-TG_A_sub-network_interaction_information_of_Transcription_factors_Target_genes_and_miRNAs
Caption: for TF-miRNA-TG_A and TF-miRNA-TG_B sub-networks (see supplementary file S7) are reported in supplementary file **S2**  Supplementary Information 2
Genes (59): APC, ARID3A, ATF1, BRCA2, CHD8, CREBBP, CTNNB1, DNMT1, E2F1, E2F3, E2F4, EHMT2, EP300, ESR1, ETS2, FOXM1, FOXO3, HDAC1, HMGA1, HSF4, ILF3, IRF1, KLF4, KLF5, KLF6, LEF1, LIN28A, MED1, MEN1, MSC, MYB, MYC, MYCN, NANOG, NFKB1, PHF8, POU2AF1, POU2F1, POU2F2, PTTG1, RB1, RBL2, RELA, SMAD7, SP1, SP3, SP4, STAT3, TCF4, TCF7L2, TF, TFCP2, TFDP1, TP53, TP73, UHRF1, USF1, YBX1, ZNF143

Column: 41598_2021_1410_MOESM2_ESM.xlsx-TF-TG-miRNA_A_sub-network-Unnamed_1
Caption: for TF-miRNA-TG_A and TF-miRNA-TG_B sub-networks (see supplementary file S7) are reported in supplementary file **S2**  Supplementary Information 2
Genes (15): BIRC5, BUB1B, CCNB2, CDC20, CDC25A, CDK1, CDKN3, PTTG1, RAD51, RRM2, TK1, TOP2A, TTK, TYMS, UBE2C

Column: 41598_2021_1410_MOESM2_ESM.xlsx-TF-TG-miRNA_A_sub-network-Unnamed_4
Caption: for TF-miRNA-TG_A and TF-miRNA-TG_B sub-networks (see supplementary file S7) are reported in supplementary file **S2**  Supplementary Information 2
Genes (37): CREBBP, CTNNB1, DNMT1, E2F1, E2F3, EHMT2, EP300, ESR1, ETS2, FOXM1, FOXO3, HDAC1, HMGA1, ILF3, KLF4, KLF5, LEF1, LIN28A, MEN1, MYB, MYC, MYCN, NANOG, NFKB1, POU2F1, POU2F2, RB1, RELA, SP1, STAT3, TCF4, TCF7L2, TF, TP53, TP73, USF1, YBX1

Column: 41598_2021_1410_MOESM2_ESM.xlsx-TF-TG-miRNA_A_sub-network-Unnamed_9
Caption: for TF-miRNA-TG_A and TF-miRNA-TG_B sub-networks (see supplementary file S7) are reported in supplementary file **S2**  Supplementary Information 2
Genes (23): BIRC5, BUB1B, CCNB2, CDC20, CDC25A, CDK1, CDKN3, CENPE, CENPF, GINS2, KIF11, KIF20A, NCAPG, NEK2, NUSAP1, PTTG1, RAD51, RRM2, TACC3, TRIP13, TTK, TYMS, UBE2C

Column: 41598_2021_1410_MOESM2_ESM.xlsx-TF-TG-miRNA-B_sub-network-TF-miRNA-TG_B_sub-network_interaction_information_of_Transcription_factors_Target_genes_and_miRNAs
Caption: for TF-miRNA-TG_A and TF-miRNA-TG_B sub-networks (see supplementary file S7) are reported in supplementary file **S2**  Supplementary Information 2
Genes (5): ILF2, MYC, SF1, TF, WT1

Column: 41598_2021_1410_MOESM2_ESM.xlsx-TF-TG-miRNA-B_sub-network-Unnamed_1
Caption: for TF-miRNA-TG_A and TF-miRNA-TG_B sub-networks (see supplementary file S7) are reported in supplementary file **S2**  Supplementary Information 2
Genes (5): HNRNPA1, ILF3, PTBP1, SRSF1, U2AF2

Column: 41598_2021_1410_MOESM2_ESM.xlsx-TF-TG-miRNA-B_sub-network-Unnamed_9
Caption: for TF-miRNA-TG_A and TF-miRNA-TG_B sub-networks (see supplementary file S7) are reported in supplementary file **S2**  Supplementary Information 2
Genes (25): BYSL, DHX15, FUBP1, GNL3, HNRNPA1, HNRNPF, HNRNPU, ILF3, KHDRBS1, MATR3, MRTO4, NLE1, NMD3, NUDT21, PNO1, PRPF19, PTBP1, SRSF1, SRSF7, SSB, SYNCRIP, U2AF2, UTP25, UTP3, UTP6

Column: 41598_2021_1410_MOESM2_ESM.xlsx-TF-TG-miRNA_A_TFs-List_of_Transcription_factors_of_TF-miRNA-TG_A_subnetwork
Caption: for TF-miRNA-TG_A and TF-miRNA-TG_B sub-networks (see supplementary file S7) are reported in supplementary file **S2**  Supplementary Information 2
Genes (58): APC, ARID3A, ATF1, BRCA2, CHD8, CREBBP, CTNNB1, DNMT1, E2F1, E2F3, E2F4, EHMT2, EP300, ESR1, ETS2, FOXM1, FOXO3, HDAC1, HMGA1, HSF4, ILF3, IRF1, KLF4, KLF5, KLF6, LEF1, LIN28A, MED1, MEN1, MSC, MYB, MYC, MYCN, NANOG, NFKB1, PHF8, POU2AF1, POU2F1, POU2F2, PTTG1, RB1, RBL2, RELA, SMAD7, SP1, SP3, SP4, STAT3, TCF4, TCF7L2, TFCP2, TFDP1, TP53, TP73, UHRF1, USF1, YBX1, ZNF143

Column: 41598_2021_1410_MOESM6_ESM.xlsx-Figure2-Topological_properties_of_the_Gene_co-expression_network
Caption: genes was obtained. Figure 2 shows the co-expression network for these genes. Supplementary file **S6**  Supplementary Information 6
Genes (387): ABCD2, ABCE1, ACAA1, ACADM, ACSL1, ACSM3, ACTN2, AFF4, AGL, AIMP1, AKAP7, AKAP9, ALOX5, ALX3, ANAPC5, ANG, ANPEP, API5, APPL1, AQP9, ARFGEF1, ARFGEF2, ARID4A, ARID4B, ATP5F1C, AZU1, BCKDHB, BCL2A1, BIRC5, BMI1, BPI, BTN3A2, BTN3A3, BUB1B, BUB3, BYSL, C3AR1, C5AR1, CAMP, CANX, CCNB2, CCR7, CCT2, CCT6A, CD164, CD247, CD248, CD3E, CD3G, CD4, CD40LG, CD5, CD7, CD79A, CD8A, CD8B, CDC20, CDC25A, CDC27, CDK1, CDKN3, CEACAM3, CEACAM6, CEACAM8, CENPE, CENPF, CFL1, CHD1, CHORDC1, CLEC4E, CLEC5A, CLK1, CLSPN, CLSTN2, CNOT8, COL1A1, CPOX, CRAT, CREBZF, CRTAM, CSF2RB, CSTA, CSTF3, CTDNEP1, CTSG, CXCL1, CXCL2, CXCR1, CXCR2, CXCR5, DARS1, DBF4, DBP, DCK, DCTD, DDX1, DEFA1B, DEFA4, DHX15, DIDO1, DLD, DMTN, DRG2, ECI2, EIF1AX, EIF2S3, EIF3A, EIF3J, EIF3M, EIF4A2, EIF4B, EIF5A2, ELANE, ELP1, ENOPH1, EP300, EPB42, ETFB, EXOSC5, FCGR3B, FLNB, FPR1, FTCD, FUBP1, GAPDH, GDI2, GGH, GINS2, GLE1, GMFG, GMPR, GNL3, GNLY, GPR183, GTF2E1, GZMK, H1-2, H2AC14, H2AC6, H2AC8, H2BC12, H2BC12L, H2BC3, H2BC5, H2BC9, H3C7, H3C8, HAAO, HBA2, HBB, HBD, HBG2, HBQ1, HDAC1, HDAC2, HNRNPA1, HNRNPF, HNRNPU, HSP90AB1, HSPE1, HSPH1, HUWE1, IDH3A, IKZF1, IKZF3, IL10RA, IL16, IL1RN, IL21R, IL2RB, IL7R, ILF3, IMPDH1, IPO7, IPO8, IRF8, ITGA6, ITGAM, ITK, IVD, KARS1, KCNA2, KCNA3, KDM5A, KDM6A, KHDRBS1, KIF11, KIF20A, KLRB1, KLRC2, KLRC3, KLRC4, KLRD1, KLRK1, KPNB1, KRIT1, KRR1, LCK, LCN2, LILRB2, LSM8, LUM, MAGOHB, MARCO, MATR3, MCCC2, MDH1, MED23, MICU2, MMP8, MMP9, MNDA, MORF4L1, MPO, MRTO4, MS4A1, MS4A3, MSH2, MSH3, MSH6, MUTYH, MYL9, MYOM2, NAP1L2, NAP1L3, NCAPG, NCBP1, NCF4, NDUFA5, NEK2, NFE2, NIPSNAP2, NLE1, NMD3, NUDT21, NUP153, NUP214, NUP62, NUSAP1, NVL, OAS2, OGT, ORC3, ORC5, ORM2, P2RY10, PARP2, PCNP, PDIA3, PER3, PEX11B, PEX12, PEX2, PEX3, PGLYRP1, PNN, PNO1, POLR2B, PPBP, PPID, PRP4K, PRPF19, PRPF4, PRPS1, PRTN3, PSIP1, PSMD4, PTBP1, PTTG1, PWP1, PYGL, RAB32, RAD51, RARS1, RBL2, RCN2, RETN, REXO4, RFC1, RNASE1, RNASE2, RNASE3, RNGTT, RPA1, RPA2, RPL14, RPL5, RPP38, RRM2, RTCA, S100A12, S100A8, S100A9, SCP2, SDHD, SEC23A, SEC24B, SIL1, SIRT1, SLAMF1, SLC11A1, SLC25A12, SLC4A1, SMARCA2, SMARCA5, SMARCC1, SMARCD3, SMC1A, SMNDC1, SNCA, SNRNP200, SNRPB2, SOAT1, SP110, SPARC, SRGN, SRP72, SRSF1, SRSF10, SRSF11, SRSF3, SRSF7, SSB, SSBP1, STAG3, STAP1, STAT1, STAT2, STMN2, STXBP2, SUCLA2, SYNCRIP, TACC3, TAF4, TAF7L, TAGLN3, TALDO1, TARBP1, TCERG1, TDG, TGFB1I1, THAP12, TIAL1, TK1, TKTL1, TLR2, TMED2, TMPO, TNKS, TOMM20, TOP2A, TPM2, TRA2A, TREM1, TRIP13, TRMT11, TRRAP, TSPYL2, TST, TTK, TTN, TUBGCP3, TXN, TYMS, U2AF2, UBA2, UBE2C, UBE2N, UBR5, UCHL5, UROD, USP16, USP8, UTP20, UTP25, UTP3, UTP6, VDAC1, VNN2, VPREB3, VPS41, VSIG4, XAF1, XCL1, XCL2, XPO1, YTHDC1

Column: 41598_2021_1410_MOESM6_ESM.xlsx-Figure2-Unnamed_9
Caption: genes was obtained. Figure 2 shows the co-expression network for these genes. Supplementary file **S6**  Supplementary Information 6
Genes (389): ABCD2, ABCE1, ACAA1, ACADM, ACSL1, ACSM3, ACTN2, AFF4, AGL, AIMP1, AKAP7, AKAP9, ALOX5, ALX3, ANAPC5, ANG, ANPEP, API5, APPL1, AQP9, ARFGEF1, ARFGEF2, ARID4A, ARID4B, ATP5F1C, AZU1, BCKDHB, BCL2A1, BIRC5, BMI1, BPI, BTN3A2, BTN3A3, BUB1B, BUB3, BYSL, C3AR1, C5AR1, CAMP, CANX, CCNB2, CCR7, CCT2, CCT6A, CD164, CD247, CD248, CD3E, CD3G, CD4, CD40LG, CD5, CD7, CD79A, CD8A, CD8B, CDC20, CDC25A, CDC27, CDK1, CDKN3, CEACAM3, CEACAM6, CEACAM8, CENPE, CENPF, CFL1, CHD1, CHORDC1, CLEC4E, CLEC5A, CLK1, CLSPN, CLSTN2, CNOT8, COL1A1, CPOX, CRAT, CREBZF, CRTAM, CSF2RB, CSTA, CSTF3, CTDNEP1, CTSG, CXCL1, CXCL2, CXCR1, CXCR2, CXCR5, DARS1, DBF4, DBP, DCK, DCTD, DDX1, DEFA1B, DEFA4, DHX15, DIDO1, DLD, DMTN, DRG2, ECI2, EIF1AX, EIF2S3, EIF3A, EIF3J, EIF3M, EIF4A2, EIF4B, EIF5A2, ELANE, ELP1, ENOPH1, EP300, EPB42, ETFB, EXOSC5, FCGR3B, FLNB, FPR1, FTCD, FUBP1, GAPDH, GDI2, GGH, GINS2, GLE1, GMFG, GMPR, GNL3, GNLY, GPR183, GTF2E1, GZMK, H1-2, H2AC14, H2AC6, H2AC8, H2BC12, H2BC12L, H2BC3, H2BC5, H2BC9, H3C7, H3C8, HAAO, HBA2, HBB, HBD, HBG2, HBQ1, HDAC1, HDAC2, HNRNPA1, HNRNPF, HNRNPU, HSP90AB1, HSPE1, HSPH1, HUWE1, IDH3A, IKZF1, IKZF3, IL10RA, IL16, IL1RN, IL21R, IL2RB, IL7R, ILF3, IMPDH1, IPO7, IPO8, IRF8, ITGA6, ITGAM, ITK, IVD, KARS1, KCNA2, KCNA3, KDM5A, KDM6A, KHDRBS1, KIF11, KIF20A, KLRB1, KLRC2, KLRC3, KLRC4, KLRD1, KLRK1, KPNB1, KRIT1, KRR1, LCK, LCN2, LILRB2, LSM8, LUM, MAGOHB, MARCO, MATR3, MCCC2, MDH1, MED23, MICU2, MMP8, MMP9, MNDA, MORF4L1, MPO, MRTO4, MS4A1, MS4A3, MSH2, MSH3, MSH6, MUTYH, MYL9, MYOM2, NAP1L2, NAP1L3, NCAPG, NCBP1, NCF4, NDUFA5, NEK2, NFE2, NIPSNAP2, NLE1, NMD3, NUDT21, NUP153, NUP214, NUP62, NUSAP1, NVL, OAS2, OGT, ORC3, ORC5, ORM2, P2RY10, PARP2, PCNP, PDIA3, PER3, PEX11B, PEX12, PEX2, PEX3, PGLYRP1, PNN, PNO1, POLR2B, PPBP, PPID, PRP4K, PRPF19, PRPF4, PRPS1, PRTN3, PSIP1, PSMD4, PTBP1, PTTG1, PWP1, PYGL, RAB32, RAD51, RARS1, RBL2, RCN2, RETN, REXO4, RFC1, RNASE1, RNASE2, RNASE3, RNGTT, RPA1, RPA2, RPL14, RPL5, RPP38, RRM2, RSL24D1, RTCA, S100A12, S100A8, S100A9, SCP2, SDHD, SEC23A, SEC24B, SIL1, SIRT1, SLAMF1, SLC11A1, SLC25A12, SLC4A1, SMARCA2, SMARCA5, SMARCC1, SMARCD3, SMC1A, SMNDC1, SNCA, SNRNP200, SNRPB2, SOAT1, SP110, SPARC, SRGN, SRP72, SRSF1, SRSF10, SRSF11, SRSF3, SRSF7, SSB, SSBP1, STAG3, STAP1, STAT1, STAT2, STMN2, STXBP2, SUCLA2, SYNCRIP, TACC3, TAF4, TAF7L, TAGLN3, TALDO1, TARBP1, TARDBP, TCERG1, TDG, TGFB1I1, THAP12, TIAL1, TK1, TKTL1, TLR2, TMED2, TMPO, TNKS, TOMM20, TOP2A, TPM2, TRA2A, TREM1, TRIP13, TRMT11, TRRAP, TSPYL2, TST, TTK, TTN, TUBGCP3, TXN, TYMS, U2AF2, UBA2, UBE2C, UBE2N, UBR5, UCHL5, UROD, USP16, USP8, UTP20, UTP25, UTP3, UTP6, VDAC1, VNN2, VPREB3, VPS41, VSIG4, XAF1, XCL1, XCL2, XPO1, YTHDC1

Column: 41598_2021_1410_MOESM5_ESM.xlsx-Drug-genes_interations-Unnamed_1; 41598_2021_1410_MOESM5_ESM.xlsx-Drug-genes_interations-Unnamed_2; 41598_2021_1410_MOESM5_ESM.xlsx-Drug-genes_interations-Unnamed_4
Caption: TFs. The complete information of Drug-Gene and Drug-TF interactions are provided in supplementary file **S5**  Supplementary Information 5
Genes (11): BIRC5, CDK1, GNL3, ILF3, NEK2, RRM2, SRSF1, TK1, TOP2A, TTK, TYMS

Column: 41598_2021_1410_MOESM5_ESM.xlsx-Drug-TF_Interactions-Unnamed_1; 41598_2021_1410_MOESM5_ESM.xlsx-Drug-TF_Interactions-Unnamed_2; 41598_2021_1410_MOESM5_ESM.xlsx-Drug-TF_Interactions-Unnamed_4
Caption: TFs. The complete information of Drug-Gene and Drug-TF interactions are provided in supplementary file **S5**  Supplementary Information 5
Genes (31): APC, ATF1, BRCA2, CREBBP, CTNNB1, DNMT1, E2F1, EHMT2, ESR1, ETS2, HDAC1, ILF3, KLF5, MEN1, MYB, MYC, MYCN, NFKB1, POU2F2, RB1, RBL2, RELA, SF1, SMAD7, SP1, SP3, STAT3, TCF7L2, TP53, TP73, WT1

Column: 41598_2021_Article_1410.nxml--Module_name
Caption: TF-miRNA-TG_B sub-networks, the TFs with a degree of 10 and higher were selected (Table **2**)  High degree nodes of the TFs in the TF-miRNA-TG_A and B sub-networksTF-miRNA-TG_ATF-miRNA-TG_BMYCNFKB1RELASTAT3MYCNSP1ESR1E2F3KLF4CTNNB1DNMT1NANOGTP73LEF1MYBFOXO3
Genes (16): CTNNB1, DNMT1, E2F3, ESR1, FOXO3, KLF4, LEF1, MYB, MYC, MYCN, NANOG, NFKB1, RELA, SP1, STAT3, TP73
